Source: Rummagene, which extracts columns of genes from supplementary tables. Genes are given as human symbols even where the study used another organism, and not in the table's order.

Genes (11): SRSF1 NOVA1 ESRP2 MEX3B ESRP1 NOVA2 PTGR1 MEX3A PLEKHG4B QKI GAPDH
Column: 41598_2025_Article_10618.nxml-Table_3-Name

Paper: PMC12238272
